Paper: PMC12790415
Gene lists read by software from the paper's tables and supplementary files (Rummagene). Names were converted to human gene symbols, whatever the organism studied; row order is not kept.

Column: NIHMS2125814-supplement-2.xlsx-Table_S1H_Data_Fig1A-Unnamed_4
Genes (8): RPL14 RPL31 RPL32 RPL35A RPL37 RPS17 RPS19 RPS2
